Source: Rummagene, which extracts columns of genes from supplementary tables. Genes are given as human symbols even where the study used another organism, and not in the table's order.

Genes (9): ATP5PF, F10, F11, F12, F3, F5, F7, F8, F9
Column: ACN3-7-1429-s001.docx-1-Supplementary_Table_1_Clinical_characteristics_in_individuals_with_FIRES_1
Caption: the last decade have assessed the role of genetic factors in FIRES (detailed in **Supplementary Information**)  Table S1. Clinical characteristics in individuals with FIRES. Table S2. Gene list for virtual epilepsy gene panel. Table S3. Comparison of virtual gene panel content to epilepsy gene panel studies in the literature. Table S4. Significant associations between HLA alleles and FIRES  Click here for additional data file

Genes (101): ALDH7A1, ALG13, ARHGEF9, ARX, ASAH1, CACNA1A, CACNA1E, CACNA1G, CASK, CDKL5, CHD2, CHRNA4, CHRNB2, CLN3, CLN5, CLN6, CLN8, CSTB, CTSD, DEPDC5, DNM1, DYNC1H1, DYRK1A, EEF1A2, EPM2A, FOLR1, FOXG1, GABRA1, GABRB3, GABRG2, GAMT, GATM, GNAO1, GRIN1, GRIN2A, GRIN2B, GRIN2D, HNRNPU, IQSEC2, KCNA1, KCNA2, KCNB1, KCNC1, KCNJ10, KCNQ2, KCNQ3, KCNQ5, KCNT1, KCTD7, LGI1, MECP2, MEF2C, MFSD8, MTOR, NEXMIF, NHLRC1, NPRL2, NPRL3, PCDH19, PIGA, PIGO, PIGT, PLCB1, PNKP, PNPO, POLG, PPT1, PRICKLE1, PRRT2, PURA, QARS1, RELN, SCARB2, SCN1A, SCN1B, SCN2A, SCN3A, SCN8A, SLC12A5, SLC13A5, SLC25A22, SLC2A1, SLC35A2, SLC6A1, SLC6A8, SMC1A, SPTAN1, ST3GAL3, STX1B, STXBP1, SYN1, SYNGAP1, SZT2, TBC1D24, TPP1, TSC1, TSC2, UBE3A, WDR45, WWOX, ZEB2
Column: ACN3-7-1429-s001.docx-6-Supplementary_Table_2_Gene_list_for_virtual_epilepsy_gene_panel

Genes (100): ALDH7A1, ALG13, ARHGEF9, ARX, ASAH1, CACNA1A, CACNA1E, CACNA1G, CASK, CDKL5, CHD2, CHRNA4, CHRNB2, CLN3, CLN5, CLN6, CLN8, CSTB, CTSD, DEPDC5, DNM1, DYNC1H1, DYRK1A, EEF1A2, EPM2A, FOLR1, FOXG1, GABRA1, GABRB3, GABRG2, GAMT, GATM, GNAO1, GRIN1, GRIN2A, GRIN2B, GRIN2D, HNRNPU, IQSEC2, KCNA1, KCNA2, KCNB1, KCNC1, KCNJ10, KCNQ2, KCNQ3, KCNQ5, KCNT1, KCTD7, LGI1, MECP2, MEF2C, MFSD8, MTOR, NEXMIF, NHLRC1, NPRL2, NPRL3, PCDH19, PIGA, PIGO, PIGT, PLCB1, PNKP, PNPO, POLG, PPT1, PRICKLE1, PRRT2, PURA, RELN, SCARB2, SCN1A, SCN1B, SCN2A, SCN3A, SCN8A, SLC12A5, SLC13A5, SLC25A22, SLC2A1, SLC35A2, SLC6A1, SLC6A8, SMC1A, SPTAN1, ST3GAL3, STX1B, STXBP1, SYN1, SYNGAP1, SZT2, TBC1D24, TPP1, TSC1, TSC2, UBE3A, WDR45, WWOX, ZEB2
Column: ACN3-7-1429-s001.docx-7-Supplementary_Table_3_Comparison_of_virtual_gene_panel_content_to_epilepsy_gene_panel_studies_in_the_literature

Paper: PMC7448193
